Paper: PMC8046807
Source: Rummagene, which extracts columns of genes from supplementary tables. Genes are given as human symbols even where the study used another organism, and not in the table's order.

Column: 42003_2021_1990_MOESM3_ESM.xlsx-Table_of_Content-Unnamed_2
Genes (5): RPS29, RPS27, FAU, HTR1E, RPS28
